Paper: PMC7864631
Gene lists read by software from the paper's tables and supplementary files (Rummagene). Names were converted to human gene symbols, whatever the organism studied; row order is not kept.

Column: elife-63677-fig9-data1.xlsx-Fig_9A-Related_gene_expression_increase_p_0_05_in_three_individual_TMSCs_as_compared_to_fibroblasts_for_Figure_9A
Caption: Related gene expression increase (p<0.05) in three individual TMSCs as compared to fibroblasts for Figure 9A.Related neuroprotection related gene expression increase (p<0.05) in three individual TMSCs as compared to fibroblasts for Figure 9B
Genes (7): VTN ITGA3 CHI3L1 ID1 LOX COL4A6 FST

Column: elife-63677-fig9-data1.xlsx-Fig9B-Related_neuroprotection_related_gene_expression_increase_p_0_05_in_three_individual_TMSCs_as_compared_to_fibroblasts_for_Figure_9B
Genes (26): NBL1 DUSP1 CACNA1A INHBA GRIN2A EPHB6 HTR2A KCNN2 BMP4 EPHA7 MAOB FST BMP6 BMP2 FOS PLCL1 ID4 EFNB2 GNGT2 EPHA2 ID1 KIF5C PLCB1 KCNJ6 TGFB3 CDKN2B

Column: elife-63677-supp1.docx-0-Unnamed_0
Caption: ECM-receptor interaction pathway including VTN, COL4A5, heparan sulfate proteoglycan core protein (HSPG2), and COL4A6 (**Supplementary file 1**)  Related gene expression increase (p<0.05) in genes related to TM ECM interaction.Related to Figure 9
Genes (6): COL4A6 VTN COL4A5 PDGFD MYLK HSPG2
